Paper: PMC7342383
Gene lists read by software from the paper's tables and supplementary files (Rummagene). Names were converted to human gene symbols, whatever the organism studied; row order is not kept.

Column: cjh-40-11-932.nxml--因素
Caption: 5．预后因素分析：本组1例TP53突变AML患者VAF小于2%，未经治疗早期死亡，故对VAF大于2%的基因进行预后相关分析，TP53、DNMT3A、USH2A基因突变与更短的OS时间显著相关（P<0.05，**表3**  影响伴TP53基因异常急性髓系白血病患者总生存的单因素分析性别（男/女）年龄（≥46岁/<46岁）WBC（≥12.5×109/L/<12.5×109/L）HGB（≥85 g/L/<85 g/L）PLT（≥44×109/L/<44×109/L）LDH（≥290 U/L/<290）U/L骨髓原始细胞（≥0.642/<0.642）突变基因CSMD1ARID1BRPS15DNMT3ACCDC168NRASTP53FLT3CEBPATET2NPM1KMT2DUSH2APCLOIDH1RUNX1RAD21KDM6BPTPT11NF1染色体核型（复杂/非复杂）诱导方案（“3+7”/“地西他滨+CAG”）缓解后治疗方案（化疗/移植）完全缓解（1个疗程/2个疗程）
Genes (19): ARID1B, CEBPA, CSMD1, DNMT3A, FLT3, IDH1, KDM6B, KMT2D, LRTM3, NF1, NPM1, NRAS, PCLO, RAD21, RPS15, RUNX1, TET2, TP53, USH2A
